Source: Rummagene, which extracts columns of genes from supplementary tables. Genes are given as human symbols even where the study used another organism, and not in the table's order.

Genes (10): ADCY9 CYB5R2 GALNT14 GNAQ GRID2 NEGR1 PIP RBFOX3 TAS2R39 WDR47
Column: pone.0090852.s001.docx-1-Table_S2_List_of_SVs_found_in_Patient_CD5_5
Caption: and subjected to sequencing in a massive and highly parallel manner, (Figure S1, see **Supporting Information S1**)  The file SupportingInformation_S1.pdf contains additional information to the manuscript. It consists of 9 pages, 1 Figure and 7 tables.(DOCX)  Click here for additional data file

Genes (6): CCSER1 NRG3 PDE11A TARS3 TRPM7 UNC5D
Column: pone.0090852.s001.docx-2-Table_S3_List_of_SVs_found_in_Patient_CD10_5

Genes (7): PDE4DIP PRR32 SH2D1A SIPA1L3 TENM1 TMEM47 XIAP
Column: pone.0090852.s001.docx-3-Table_S4_List_of_SVs_found_in_Patient_CD8_5

Genes (5): PRR32 SH2D1A TENM1 TMEM47 XIAP
Column: pone.0090852.s001.docx-4-Table_S5_List_of_SVs_found_in_chromosome_X_of_Patient_CD8_including_lower_confidence_cluster_cluster_size_4_8

Paper: PMC3946304
